Paper: PMC11049764
Source: Rummagene, which extracts columns of genes from supplementary tables. Genes are given as human symbols even where the study used another organism, and not in the table's order.

Column: medi-103-e37966-s001.xlsx-Sheet1-Hugo_Symbol
Genes (437): AARD, ABCG8, ABL1, ADGRA2, AKT1, ALK, ALOX12B, AMER1, AMFR, ANKRD11, ANKS1A, APC, APLNR, AR, ARID1A, ARID1B, ARID2, ARID5B, ASXL1, ASXL2, ASXL3, ATM, ATP13A4, ATR, ATRX, AXIN1, BAP1, BBC3, BCL2, BCL6, BCORL1, BCR, BIRC3, BIVM-ERCC5, BLM, BMP2K, BMPR1A, BORCS8-MEF2B, BRAF, BRCA1, BRCA2, BRD4, BRIP1, BUB1B-PAK6, CALR, CARD11, CASP8, CBFB, CBL, CCDC6, CCN6, CCND1, CCNE1, CD22, CD274, CD276, CDH1, CDK12, CDK4, CDKN1B, CDKN1C, CDKN2A, CHD1, CHEK1, CHEK2, CIC, CIROP, CREBBP, CRKL, CSDE1, CSF1R, CSF3R, CSMD3, CTNNB1, CUL3, CYP1A1, CYP2E1, CYP3A4, CYP3A5, DCAF4L2, DCP1B, DDR1, DDR2, DICER1, DIS3, DNMT1, DNMT3A, DNMT3B, DOT1L, DPP6, DPYD, DROSHA, DUSP4, EGFL7, EGFR, EIF1AX, ELF3, EML4, EMSY, ENG, EP300, EP400, EPAS1, EPCAM, EPHA3, EPHA5, EPHA7, EPHB1, EPHB4, ERBB2, ERBB4, ERCC2, ERCC4, ERF, ERICH3, ESR1, ETV4, ETV6, EWSR1, EZH1, EZH2, FAM135B, FANCA, FANCB, FANCC, FANCD2, FANCG, FANCL, FAT1, FAT3, FBXO11, FGF10, FGF14, FGF6, FGFR1, FGFR2, FGFR3, FGFR4, FH, FLCN, FLT1, FLT3, FLT4, FOXA1, FOXA2, FOXA3, FOXC1, FOXO1, FOXP1, FOXQ1, FUBP1, GABRA6, GALNT12, GATA1, GATA5, GEN1, GID4, GLG1, GLI1, GNA13, GPR158, GRIN2A, GRM3, GSG1L, GSTM4, GSTP1, H1-2, H1-4, H2BC15, H3-4, H3-5, H3C1, H3C10, H3Y1, HDAC1, HFE, HGF, HLX, HNF1A, HOXB13, HSD3B1, HSP90AA1, ICOSLG, IDH1, IDH2, IFNGR1, IFNL2, IGF2R, INPPL1, IQCJ-SCHIP1, IRS1, IRS2, IRX5, JAK1, JAK2, JUN, KAT6A, KCNMA1, KDM5A, KDM5C, KDM6A, KDR, KIT, KLF4, KMT2A, KMT2B, KMT2C, KMT2D, KMT5A, KNSTRN, KRAS, KRT10, LATS1, LIG4, LMO1, LORICRIN, LRP1B, LRRTM1, LTK, LZTR1, MAF, MAML3, MAP2K2, MAP2K4, MAP3K13, MAPKAP1, MBD2, MBD4, MCL1, MED12, MEF2D, MEN1, MERTK, MET, MGA, MITF, MKNK2, MLH1, MLH3, MN1, MPL, MRE11, MSH2, MSH3, MSH6, MST1R, MTOR, MUC16, MUTYH, MYB, MYC, MYCN, MYD88, NALF1, NAT2, NBN, NCOA3, NCOR1, NCOR2, NF1, NF2, NFE2L2, NKX2-1, NLRC5, NLRP3, NLRP5, NOTCH1, NOTCH2, NOTCH3, NPM1, NRAS, NSD1, NSD2, NT5C2, NTRK1, NTRK2, NUBPL, NUF2, NUTM1, P3R3URF-PIK3R3, PAK1, PAK5, PALB2, PARP1, PARP2, PARP3, PAX2, PAX5, PBRM1, PCDH17, PDCD1LG2, PDE10A, PDGFRA, PDGFRB, PDHA2, PGAP3, PGR, PHOX2B, PIK3C2B, PIK3C2G, PIK3C3, PIK3CA, PIK3CB, PIK3CD, PIK3CG, PIK3R2, PLK2, PMAIP1, PMS1, PMS2, POLD1, POLE, POTEF, POU6F2, PPARG, PPM1D, PPP6C, PRDM1, PREX2, PRKAR1A, PRKCI, PRKD1, PRKDC, PRSS8, PTCH1, PTEN, PTPRD, PTPRO, PTPRS, PTPRT, RAD17, RAD50, RAD51B, RAD51C, RAD51D, RAD54L, RAF1, RANBP2, RARA, RASA1, RBBP8, RECQL, RECQL4, RECQL5, REL, RET, REV3L, RGPD3, RICTOR, RINT1, RNF43, ROS1, RP1L1, RPL21, RPS10, RPS19, RPTOR, RRAS, RTEL1, RUNX1, SDHAF2, SDHD, SETBP1, SETD2, SETMAR, SH2B3, SH2D1A, SHQ1, SLC34A2, SLITRK1, SLX4, SMO, SNCAIP, SOS1, SOX10, SOX2, SOX21, SPEN, SPHKAP, SPOP, SPRED1, STAT5A, STAT5B, STK11, STK39, STK40, SUFU, SUPT20HL1, SUZ12, SYK, SYNE2, TBC1D10B, TBX1, TCF7L2, TEK, TERT, TET1, TET2, TGFBR2, TLR4, TMPRSS2, TOP2A, TOP6BL, TP53, TP53BP1, TP63, TRAF7, TSC1, TSC2, TSHR, TSHZ3, TSPYL2, TTN, TWIST1, TYK2, TYRO3, UGT1A8, VEGFA, VHL, VHLL, VRK2, WEE1, WRN, WWTR1, XPO1, YAP1, YES1, ZBTB16, ZFHX3, ZFHX4, ZIC3, ZMYND11, ZNF217, ZNF423, ZNF703, ZNF831, ZRSR2
